Paper: PMC8408166 (part 4 of 4)
Source: Rummagene, which extracts columns of genes from supplementary tables. Genes are given as human symbols even where the study used another organism, and not in the table's order.

Column: 41418_2021_786_MOESM2_ESM.xlsx-Snail-Gene
Caption: the DNA was amplified, labeled, and then sequenced (GEO accession number: GSE130194). Using a HiSeq**2**  Supplementary File 2
Genes (2198): A3GALT2 ABCA4 ABCA7 ABCB10 ABCC1 ABCC2 ABCC5 ABCC8 ABCD3 ABCF3 ABCG4 ABHD12B ABI3BP ABL2 ABLIM1 ABR ACACB ACAD10 ACAD8 ACAD9 ACAP1 ACAT1 ACBD4 ACCS ACCSL ACER3 ACKR5 ACP2 ACRBP ACSL3 ACSL5 ACSM6 ACTC1 ACTN1 ACVR2B ACYP2 ADA ADAM15 ADAMTS12 ADAMTS16 ADAMTS2 ADAMTS6 ADAMTS8 ADAMTSL3 ADAR ADCY2 ADCY5 ADCY6 ADD1 ADD3 ADGRB2 ADGRD1 ADGRG1 ADGRG5 ADGRL1 ADGRL2 ADGRL3 ADGRL4 ADH6 ADIPOR2 ADK ADM ADPRHL1 ADPRM ADTRP AFF1 AFF4 AFMID AGBL2 AGL AGO3 AHCTF1 AHCYL1 AHRR AIDA AIRIM AK5 AKAP13 AKT3 ALAS1 ALDH3B2 ALDH5A1 ALDH7A1 ALG10 ALG6 ALKBH8 ALOXE3 ALPK2 AMBRA1 AMDHD2 AMFR AMOTL1 AMPD3 AMY2B ANAPC4 ANGEL2 ANGPTL5 ANK3 ANKDD1B ANKHD1 ANKRD10 ANKRD13B ANKRD30B ANKRD36 ANKRD44 ANKRD49 ANKRD53 ANKRD55 ANKUB1 ANO3 ANP32D ANXA4 AP1AR AP2B1 AP3B1 AP3D1 AP3M1 AP3S2 APBB2 APC APCDD1 APH1B APIP APLP2 APP AQP10 AQP5 AQP9 AQR ARFIP2 ARGLU1 ARHGAP22 ARHGAP26 ARHGAP28 ARHGAP29 ARHGAP32 ARHGAP40 ARHGAP42 ARHGAP44 ARHGAP45 ARHGEF1 ARHGEF10L ARHGEF11 ARHGEF12 ARHGEF16 ARHGEF28 ARHGEF33 ARHGEF7 ARID2 ARID4B ARK2C ARL14EP ARL2 ARMC6 ARRB1 ARRDC4 ARV1 ASAP2 ASAP3 ASCC1 ASGR1 ASXL1 ATAD1 ATAD2B ATAD5 ATCAY ATF3 ATF6 ATF7IP ATG13 ATG2B ATM ATOH8 ATP10D ATP11A ATP1A2 ATP1A4 ATP1B1 ATP1B3 ATP5F1D ATP6V0B ATP8B2 ATR ATRNL1 ATXN3 AXDND1 B3GALNT2 B4GALNT3 BABAM1 BABAM2 BANK1 BATF3 BBOX1 BCAN BCAR3 BCL6 BECN1 BEGAIN BEST1 BICC1 BICDL1 BIN1 BIRC3 BIRC6 BKGD BLM BLMH BLOC1S6 BMAL2 BMERB1 BMP8A BMPR1A BMS1 BORA BORCS6 BPI BPIFA1 BPIFA2 BPIFB4 BRCA1 BRDT BRF1 BRINP2 BSCL2 BSG BTAF1 BTBD16 BTBD19 BTRC BUB1B C10orf105 C11orf52 C11orf96 C12orf42 C16orf89 C1QTNF2 C1orf141 C1orf162 C1orf21 C1orf216 C1orf35 C2CD2L C2CD4B C2CD5 C2orf92 C3 C3orf22 C5orf22 C5orf58 C6 C7 C8A CACHD1 CACNA1A CACNA1D CADM1 CADM3 CAMK1G CAMKMT CAMSAP2 CAPN10 CAPN14 CAPN2 CAPN3 CAPN8 CAPRIN1 CAPS CARMIL2 CARS1 CARS2 CASP4 CASP5 CASP8 CAST CASZ1 CAT CATSPERE CATSPERG CAVIN3 CBFB CBLB CBX5 CBX6 CC2D1B CCDC112 CCDC138 CCDC14 CCDC15 CCDC178 CCDC18 CCDC186 CCDC194 CCDC200 CCDC30 CCDC34 CCDC40 CCDC60 CCDC63 CCDC7 CCDC81 CCDC82 CCDC86 CCDC88A CCDC90B CCDC91 CCDC93 CCDC97 CCL11 CCNB1IP1 CCNJL CCNY CCP110 CCR7 CCSAP CCSER1 CD163 CD163L1 CD209 CD300LF CD40 CD44 CD46 CD84 CD86 CDC14A CDC16 CDC27 CDC34 CDC42BPA CDC42BPB CDC7 CDH10 CDH18 CDH23 CDH5 CDH6 CDIN1 CDK1 CDK10 CDKN1C CDX1 CEACAM18 CELF1 CELF5 CENPF CENPH CENPV CEP126 CEP152 CEP250 CEP295 CEP57 CEP68 CEP72 CEP76 CEPT1 CERT1 CES3 CFAP20DC CFAP221 CFAP251 CFAP263 CFAP300 CFAP45 CFAP54 CFAP70 CFAP73 CFD CFH CFHR3 CHAF1A CHCHD1 CHD2 CHD9 CHI3L2 CHID1 CHL1 CHML CHODL CHORDC1 CHPT1 CHRM3 CHST1 CHST8 CIAO3 CIAPIN1 CKLF CLASP1 CLCA4 CLCNKB CLDN10 CLDN11 CLDN14 CLDN18 CLEC12A CLEC3B CLEC9A CLIP4 CLMP CLPTM1 CLPTM1L CLSTN3 CLTB CLYBL CMC1 CNGB1 CNIH3 CNOT1 CNOT11 CNOT6L CNST CNTD1 CNTN1 CNTN5 CNTROB COG2 COL11A1 COL16A1 COL18A1 COL24A1 COL2A1 COL4A2 COLEC11 COMMD10 COMMD6 COPA COPB1 COQ9 CORO7-PAM16 COX20 COX5B COXFA4L3 CPB1 CPD CPNE4 CPNE8 CPT1A CRABP1 CRB1 CREB3L1 CREBL2 CREG1 CREM CRLS1 CROCC CRP CRTAC1 CRY2 CSF1R CSF3R CSNK1G3 CSNK2A3 CSRNP2 CSTPP1 CTNNA1 CTNNA2 CTNNBIP1 CTNND2 CTRB1 CTSC CTSW CUL4A CUL5 CYB5R2 CYFIP2 CYP27B1 CYP2R1 CYP2S1 CYP4A11 CYP4F11 CYP4F3 CYTH1 DAB1 DAB2 DAO DAOA DAPK3 DCAF17 DCAF4 DCAF5 DCC DCDC1 DCHS2 DCTN1 DCUN1D2 DCUN1D4 DCUN1D5 DDAH1 DDR2 DDX10 DDX17 DDX18 DDX20 DDX23 DDX47 DDX50 DEFB119 DEFB121 DEGS1 DENND2B DENND4B DENND5A DERA DERL3 DEUP1 DGCR2 DGKD DGKZ DGLUCY DHX30 DHX35 DIAPH1 DIO1 DIP2A DIP2B DIS3L2 DISC1 DIXDC1 DKK3 DLEC1 DLG2 DLG4 DMKN DMRTB1 DMXL1 DNAAF4 DNAH14 DNAH2 DNAH5 DNAI7 DNAJA3 DNAJC21 DNAJC22 DNAJC24 DNAJC5G DNAJC6 DNASE1 DNHD1 DNMBP DNTTIP2 DOCK10 DOCK9 DOK4 DOT1L DPP4 DPP8 DPY19L3 DPY30 DPYD DQX1 DR1 DRC2 DRC8 DRGX DROSHA DTL DTNA DTX1 DTX3L DUS2 DUSP12 DYM DYNC1H1 DYNC1LI1 DYNC2LI1 DYNLT5 DYSF EBF1 ECH1 ECI1 ECI2 ECT2 EDARADD EEF2K EFCAB5 EFCAB7 EFTUD2 EGFLAM EGLN1 EHBP1 EHD1 EHD3 EI24 EIF2S3B EIF3F EIF4G2 EIF4G3 EIPR1 ELAC2 ELF3 ELK3 ELL ELMO2 ELMOD3 ELP2 EMC1 EMC4 EMILIN1 EML1 EML2 EML3 EML4 EML6 EMSY ENAH ENGASE ENTPD1 ENTREP2 ENTREP3 EPAS1 EPB41 EPB41L1 EPB41L3 EPB41L5 EPG5 EPHX1 EPPIN EPRS1 EPS8 EPYC ERAP1 ERBIN ERC1 ERCC1 ERCC2 ERCC5 ERI3 ERN2 ESCO1 ESYT1 ETS2 ETV3L EVI5 EXD2 EXOC3 EXOC6B EXOSC7 EXOSC8 EZH1 F10 F11R F3 FAABTP FADS1 FADS3 FAF1 FAM111A FAM114A2 FAM124A FAM13A FAM149B1 FAM151A FAM151B FAM174B FAM216A FAM228A FAM234A FAM241B FAM32A FAM3D FAM47E FAM76B FAM81A FAM8A1 FANK1 FAR1 FASTKD3 FAT3 FBH1 FBN2 FBXL2 FBXO3 FBXO38 FBXW12 FCER1A FCRL2 FCRL4 FCRLB FDPS FDX1 FER1L5 FERMT2 FERRY3 FES FEZ2 FFAR4 FGB FGD4 FGD5 FGFR1OP2 FHDC1 FHIP2A FIBIN FJX1 FKBP4 FLAD1 FLCN FLVCR1 FMN1 FMN2 FNBP1L FNBP4 FNDC3A FNDC3B FOLH1 FOLR1 FOLR2 FOXK2 FOXRED2 FRMD5 FRRS1 FUBP1 FUS FUT3 FXR2 FXYD5 FYB2 FYTTD1 FZD2 GAA GABRA6 GADL1 GALM GALNT1 GALNT10 GALNT18 GALNT2 GAPT GARIN4 GART GAS2 GAS2L3 GBA1 GBF1 GBP1 GBP3 GCC2 GCKR GCN1 GCNT2 GCNT3 GDE1 GDF5 GDNF GFM1 GFPT2 GFRA1 GGA1 GGCX GHR GIGYF2 GLB1L3 GLI2 GLMN GLOD4 GLRX3 GLS GLYAT GMDS GMPS GNB3 GNL2 GNPAT GOLGA6L2 GOLT1B GON4L GORASP1 GOT2 GPAM GPATCH2L GPATCH8 GPBP1 GPHN GPHRA GPI GPR17 GPR65 GPR88 GPRIN2 GPSM2 GPX1 GRAMD1B GRAMD2B GRAP2 GREB1 GREB1L GRIA4 GRID2 GRIK4 GSDMB GSG1L GSTO2 GTF3C1 GTPBP4 GTSF1 GUCD1 H3-3A HAPLN2 HAPLN3 HAX1 HBB HBG2 HDAC4 HDAC7 HEG1 HELLS HELZ2 HEPACAM HERC1 HERC3 HERC4 HEXB HGD HHATL HHIPL2 HID1 HINFP HM13 HMGCS1 HMOX2 HNF4A HNRNPA1 HNRNPA3 HNRNPH3 HNRNPL HNRNPM HOMER1 HOOK1 HOXD3 HP1BP3 HPR HRAS HS3ST4 HSD11B1 HSD17B12 HSD17B6 HSD3B1 HSD3B2 HSPA6 HSPA8 HVCN1 HYDIN IAPP IARS2 IBA57 ICE1 IDE IDH3A IFFO2 IFI16 IFIT1 IFIT2 IFT122 IFT172 IGF1R IGFBP6 IGFL4 IGSF11 IGSF6 IL13 IL17RC IL18RAP IL1A IL1R1 IL36A IL36R IL38 IL5 IL7R IMMP1L IMPDH2 INO80 INPP4B INPP5D INPP5K INTS3 IP6K2 IPO11 IPO7 IPO8 IQCF6 IQCM IQGAP1 IQGAP2 IQGAP3 IRAG1 IRAK4 IRF1 IRF2BP2 ISCU ITFG2 ITGA1 ITGA5 ITGA7 ITGAE ITGAM ITGB1 ITGB7 ITGBL1 ITIH1 ITIH4 ITPA ITPR1 ITPR2 ITSN1 IZUMO1R JADE1 JARID2 JHY JMJD1C KANK4 KANSL2 KATNAL2 KATNB1 KATNBL1 KBTBD12 KCNC2 KCNJ10 KCNJ12 KCNK1 KCNQ1 KCNQ4 KCNS1 KCTD10 KDM2A KDM4E KHDC4 KIAA1328 KIF20B KIF2A KIF2C KIF3A KIFAP3 KIFBP KIFC3 KIZ KLC1 KLF12 KLHDC2 KLRC1 KLRF1 KMT2D KNSTRN KNTC1 KPNA1 KRABD1 KREMEN1 KRT1 KRT12 KRT25 KRT27 KRT34 KRT6A KRT77 KRTAP10-10 KRTAP2-3 KRTAP20-2 KRTAP20-4 KRTAP21-2 KRTAP21-3 KRTAP4-6 KYNU L3HYPDH L3MBTL1 LACTB LAG3 LAMA1 LAMA3 LAMB3 LAMC1 LARS1 LARS2 LAX1 LBR LCE1E LCE1F LCE2D LCE4A LCE5A LDHB LEFTY2 LELP1 LEMD3 LEPR LGALS13 LGALS8 LGR4 LHFPL4 LIFR LIG4 LIMCH1 LIMS2 LINS1 LIPF LIPI LIPT1 LMAN1 LMBRD2 LMF1 LMNA LMO4 LMO7 LMX1A LONP2 LPCAT2 LPIN1 LPP LRCH3 LRIG2 LRMDA LRPAP1 LRRC23 LRRC28 LRRC37B LRRC39 LRRC43 LRRC52 LRRC7 LRRFIP1 LRRFIP2 LRRIQ1 LRRK1 LRRK2 LRRTM3 LSM10 LTF LVRN LXN LY9 LYG2 LYST LZTFL1 LZTR1 MACF1 MADD MAN1C1 MAN2A1 MAN2A2 MAP1S MAP2 MAP2K5 MAP3K2 MAP3K7CL MAP4 MAP4K3 MAPK4 MAPK8 MAPRE2 MAPRE3 MAPT MARCHF1 MARCHF2 MARCHF6 MARCOL MARF1 MARK4 MAST2 MAST4 MATR3 MBNL1 MBOAT2 MCC MCF2L MCTP2 MDGA2 MDM2 MECR MED17 MEF2A MEIKIN MEMO1 METAP1 METAP2 METTL16 METTL25B METTL6 MFSD1 MFSD2A MGA MGAT4A MGST3 MIA3 MIB1 MICAL2 MINAR2 MINPP1 MITD1 MLEC MLF2 MLKL MLNR MLYCD MME MMRN2 MMS19 MOB1A MOB3A MORN3 MPP7 MPPE1 MPRIP MPV17L MPZL1 MRAS MRE11 MRO MROH2A MROH2B MROH9 MRPL22 MRPL3 MRPL37 MRPL42 MRPS30 MRPS6 MS4A1 MTA3 MTARC1 MTF2 MTHFD2L MTMR10 MTMR12 MTMR14 MTMR2 MTR MTRFR MTRR MUC13 MUC15 MUC19 MUC6 MUS81 MXD3 MXI1 MYBBP1A MYBPC3 MYCBP2 MYG1 MYH11 MYH8 MYL6B MYLK MYO10 MYO15A MYO16 MYO18A MYO1E MYO3A MYO9A MYOM1 MYOZ1 MYSM1 MYT1L NAA16 NAALAD2 NABP2 NACC1 NADK2 NAGLU NAP1L4 NAPG NAPSA NAV2 NAV3 NAXD NBEAL1 NCAM1 NCAPD2 NCAPD3 NCAPH NCK1 NCK2 NCKAP5 NCKIPSD NCOR1 NCSTN NDE1 NDEL1 NDN NDNF NDRG3 NDUFB8 NDUFS4 NDUFV2 NECTIN1 NECTIN2 NEDD4L NEIL1 NEK11 NEK7 NELL1 NELL2 NEURL1 NEURL3 NF1 NFAT5 NFE2 NFE2L2 NFRKB NFS1 NFYC NHLH1 NIBAN3 NIFK NIPA1 NIPA2 NIPBL NIT1 NKTR NLE1 NLRP10 NLRP11 NLRX1 NME5 NNT NOL7 NOX4 NPAS2 NPEPPS NPHP4 NPIPB2 NPLOC4 NPNT NPR3 NPTX1 NPY4R NQO2 NR1D2 NR1I2 NR1I3 NR2C2 NRBF2 NRBP1 NRDC NRXN1 NSL1 NSMCE4A NSUN2 NSUN6 NSUN7 NT5C2 NT5M NTM NTN1 NTN4 NTPCR NUCKS1 NUDC NUDT12 NUDT19 NUDT21 NUF2 NUP107 NUP133 NUP155 NUP160 NUP35 NUP98 NUSAP1 NWD1 NXF1 NXNL1 OAS3 OAT OBSCN ODAM ODR4 OGFOD1 OGFOD2 OLFML2B OMP OPA3 OPCML OR10A2 OR10A3 OR10A4 OR10A5 OR10D3 OR10G4 OR10R2 OR10Z1 OR11G2 OR11H4 OR11H6 OR13A1 OR14A16 OR2AT4 OR2D3 OR2L2 OR2M4 OR3A3 OR4D9 OR4F15 OR4K14 OR4K17 OR4K3 OR4K5 OR4M1 OR4M2B OR4N2 OR4Q3 OR4X1 OR52A5 OR52B4 OR52E4 OR52E6 OR52K1 OR52N2 OR52P1 OR56A3 OR5A1 OR5B12 OR5I1 OR5M10 OR5W2 OR6C1 OR6C76 OR6S1 OR7C2 OR8G1 OR8J1 OR8K1 OR9G1 OSBPL5 OSBPL9 OSCP1 OSGEP OSMR OTOA OTULIN OXCT1 P3H1 P3H2 P4HTM PABPC1L PABPC4 PACC1 PACS1 PACSIN2 PAIP1 PAK2 PALMD PALS1 PAM PAMR1 PAN2 PAPLN PAPOLA PARN PARP15 PARP2 PARP6 PARVA PAX6 PAX8 PBX1 PCBP2 PCCB PCDH15 PCDHA1 PCDHA5 PCDHA6 PCDHB11 PCDHGA12 PCDHGB1 PCDHGC3 PCED1B PCGF5 PCID2 PCIF1 PCNX2 PCNX3 PCP4L1 PCSK6 PCSK7 PDCD4 PDCD5 PDCD6IP PDE12 PDE2A PDE3B PDE4B PDE5A PDHX PDLIM7 PDXDC1 PDZD2 PDZRN4 PEAK1 PEX19 PFDN5 PGAP2 PGLYRP2 PGPEP1 PGR PHACTR1 PHACTR4 PHF12 PHGDH PHLDA2 PHLDB2 PHRF1 PIANP PIAS2 PIF1 PIGF PIGL PIGQ PIK3C3 PIK3CB PIK3R1 PIK3R3 PIP4K2A PIP4P1 PISD PITHD1 PITPNA PIWIL4 PKD1 PKD1L2 PKD2L2 PKIG PKMYT1 PLA2G12A PLA2G6 PLAAT1 PLD1 PLEKHA5 PLEKHA7 PLEKHG3 PLEKHG4 PLK3 PLK4 PLOD2 PLPPR4 PLS1 PLXNA1 PLXNA2 PLXNC1 PMCH PMEL PNP PNPLA6 POFUT1 POGLUT2 POGLUT3 POLA2 POLD1 POLG POLI POLR1B POLR2H POLR3B POLR3C POU2AF1 POU2F1 POU2F3 PPA1 PPARG PPFIA1 PPFIA2 PPFIA3 PPFIBP1 PPHLN1 PPIF PPIH PPIL2 PPIP5K2 PPME1 PPP1R12A PPP1R13L PPP1R16B PPP2R5A PPP2R5C PPP3CB PPTC7 PRC1 PRH1 PRKAA1 PRKAG1 PRKCB PRKD1 PRKD3 PRKG1 PRLR PRMT3 PROK1 PROM2 PROSER3 PROX1 PRR5 PRR5L PRR9 PSAP PSD4 PSEN2 PSG11 PSMC3 PSME4 PSMG2 PTCD2 PTCD3 PTGDR2 PTGER4 PTGS2 PTK6 PTMS PTPN14 PTPN4 PTPN6 PTPRF PTPRJ PTPRM PTPRO PUM1 PWP2 PXDN PXYLP1 PYGO2 PYHIN1 PZP QRICH1 QTGAL RAB25 RAB27B RAB28 RAB30 RAB3IL1 RAB4A RAB5C RAB6A RABGAP1L RACGAP1 RAD1 RAD23A RAD51 RAD51AP1 RAD51B RAD54L2 RAI14 RALGAPA1 RALGAPB RALGPS2 RALY RAPGEF2 RAPGEF3 RAPGEF4 RASA2 RASAL2 RASGRF2 RASGRP1 RASGRP3 RASGRP4 RASL10A RASL12 RASSF1 RASSF10 RAVER2 RBBP6 RBBP8 RBM11 RBM19 RBM34 RBM39 RBM47 RBMS3 RC3H1 RCAN1 RCN1 RCOR3 RCSD1 RDX REG4 RELB RETREG1 RETSAT REV1 RFC4 RGMB RGPD2 RGS1 RGS13 RGS14 RGS5 RGS7BP RHEBL1 RHOC RHOG RHOT1 RIMOC1 RIOK1 RIT2 RMC1 RMI2 RNASE10 RNASE9 RNF10 RNF111 RNF121 RNF13 RNF149 RNF166 RNF187 RNF2 RNF213 RNF222 RNPC3 RNPEP ROBO4 ROCK1 ROPN1L ROR1 RPAP3 RPRD1B RPS15A RPS24 RPS6KC1 RPS6KL1 RPUSD4 RRAD RRM1 RRP12 RSRC1 RSRC2 RTF1 RUSC1 RWDD3 RYK RYR2 S100PBP S1PR1 SAFB SAFB2 SAMD13 SAMHD1 SANBR SAR1B SAXO4 SAXO6 SBF2 SC5D SCAF1 SCAMP3 SCAMP4 SCAMP5 SCAND1 SCAP SCCPDH SCG5 SCGB1A1 SCHIP1 SCLY SCN10A SCN7A SCP2 SDCCAG8 SDHA SDHC SDK2 SEC16B SEC31A SEC61A1 SELENOP SEMA4A SEMA4B SEMA6B SEMA6D SEPTIN11 SERPINA12 SERPINE2 SERPING1 SERPINI1 SERPINI2 SETBP1 SETD1A SF3A2 SF3B3 SFI1 SFN SFT2D3 SFXN3 SGIP1 SGK2 SGPL1 SH2D1B SH2D6 SH3BP2 SH3GL3 SH3RF3 SH3TC1 SHANK2 SHC1 SHOC2 SHROOM1 SIDT2 SIN3B SINHCAF SIRT1 SKIL SKP1 SLAMF6 SLAMF7 SLC12A1 SLC12A2 SLC12A5 SLC12A6 SLC12A7 SLC13A3 SLC14A2 SLC16A1 SLC16A5 SLC16A9 SLC1A3 SLC20A1 SLC22A11 SLC22A13 SLC22A6 SLC24A1 SLC24A4 SLC24A5 SLC25A16 SLC27A1 SLC27A6 SLC2A14 SLC2A3 SLC30A1 SLC30A7 SLC35A3 SLC35E4 SLC35F3 SLC35F5 SLC35G2 SLC36A1 SLC36A4 SLC38A2 SLC38A4 SLC39A11 SLC39A13 SLC3A2 SLC41A2 SLC44A2 SLC46A1 SLC49A3 SLC4A1AP SLC5A12 SLC6A17 SLC6A6 SLC71A1 SLC8B1 SLC9A1 SLC9A3 SLC9D1 SLCO3A1 SLF1 SLFN11 SLITRK6 SLMAP SLTM SLU7 SMAD2 SMAP2 SMARCC1 SMARCE1 SMC4 SMCHD1 SMCO2 SMCO4 SMCP SMG7 SMIM12 SMUG1 SMYD3 SMYD4 SNAP23 SNCAIP SNRK SNRPN SNTG2 SNX2 SNX24 SNX4 SORCS1 SORL1 SOX5 SP140 SPACA7 SPAG4 SPARCL1 SPATA1 SPATA45 SPDYA SPEF2 SPG11 SPG7 SPINK5 SPINK6 SPINT2 SPINT3 SPINT4 SPIRE1 SPMAP2L SPMIP11 SPRR2E SPTBN1 SPZ1 SQOR SRC SREBF1 SREBF2 SREK1 SRGN SRMS SRP19 SRP68 SRPRB SRRM1 SRRM2 SRSF10 SRSF11 SS18 SSTR2 SSUH2 SSX2IP ST13 ST3GAL3 ST6GAL1 ST6GAL2 ST6GALNAC3 ST8SIA3 STAC STAC3 STAM STAMBP STAT5A STC2 STIL STIM1 STK32B STK33 STK38L STMN1 STOML1 STON2 STRAP STT3A STUM STXBP5L SUB1 SULT1C2 SULT1C3 SUPT6H SUPV3L1 SUSD4 SUZ12 SV2B SVOP SYCE2 SYNPO2 SYS1 SYT13 SYT17 SYT4 TAF1D TAGLN TAGLN2 TALDO1 TAOK1 TAOK3 TARBP1 TARS1 TAS2R19 TAS2R30 TAS2R50 TBC1D1 TBC1D4 TBC1D8 TBCD TBCEL TBCK TBK1 TBX19 TCEA2 TCF12 TCF23 TCF4 TCF7L2 TCP11L1 TCTN3 TDRD10 TDRD15 TEAD1 TEC TECPR2 TECTB TEFM TEKT1 TEKT2 TEKT3 TENM2 TENT2 TEP1 TERT TESMIN TESPA1 TET1 TEX101 TEX29 TEX9 TF TFAM TFDP1 TFDP2 TGFBR2 TGFBR3 TGIF2 TGM2 TGM4 THAP12 THBS4 THEMIS2 THOC5 THRA THRAP3 TIA1 TICAM1 TIMM10B TIMM17A TJP3 TK2 TKFC TLCD4 TLN2 TM2D3 TM9SF2 TM9SF4 TMBIM6 TMC6 TMC7 TMCC1 TMCO5A TMED2 TMED5 TMEM108 TMEM131L TMEM132B TMEM135 TMEM182 TMEM200C TMEM204 TMEM214 TMEM222 TMEM254 TMEM255B TMEM259 TMEM26 TMEM267 TMEM44 TMEM50A TMEM54 TMEM62 TMEM79 TMEM81 TMEM87B TMEM91 TMEM98 TMPRSS11E TMX2 TNFAIP1 TNIP1 TNIP3 TNK1 TNK2 TNNT2 TNRC6C TOP2A TOP2B TOPBP1 TOR1AIP2 TOR3A TOX2 TP53BP2 TPH1 TRA2B TRABD TRAF3IP3 TRAF5 TRAIP TRAK1 TRANK1 TRAP1 TRAPPC13 TRAPPC8 TRAT1 TREX1 TRIM17 TRIM2 TRIM22 TRIM29 TRIM3 TRIM44 TRIM47 TRIM51G TRIM58 TRIM67 TRIO TRIP13 TRMT13 TRMT44 TRNAU1AP TRPC4AP TRPC6 TSC2 TSEN34 TSGA10 TSN TSNAX TSPAN18 TSTD1 TTC12 TTC13 TTC17 TTC23 TTC24 TTC27 TTC3 TTC4 TTC5 TTC7A TTC7B TTLL13 TTLL3 TUBA1B TUBA1C TUBGCP3 TWF1 TWSG1 TXNDC2 TXNDC9 U2SURP UAP1 UBA2 UBA5 UBAP2L UBASH3B UBE2B UBE2D1 UBE2E1 UBE2I UBE2L6 UBE3B UBN1 UBP1 UBQLNL UBR4 UBTF UCHL1 UCK2 UGGT2 UGP2 UGT1A7 UGT2B4 UHMK1 UIMC1 UPF3A URB2 USP13 USP19 USP2 USP25 USP3 USP34 USP35 USP39 USP4 USP47 USP48 USP5 USP54 UTP11 UTP4 UTP6 UTS2B UVRAG UVSSA VAMP2 VANGL1 VAPA VASH2 VCAM1 VCAN VCL VEZT VIL1 VPS13C VPS26A VPS33B VPS35L VPS39 VPS53 VRK1 VSTM5 VWA3B WASHC4 WDFY4 WDR18 WDR25 WDR26 WDR41 WDR43 WDR48 WDR49 WDR64 WDR7 WDR93 WEE1 WFDC10A WFDC13 WFIKKN1 WNK1 WNT5A WRAP53 WWC1 WWP2 WWTR1 XAB2 XIRP2 XPNPEP1 XPO6 XRCC5 XRN1 XRRA1 YAP1 YARS2 YJU2B YY1AP1 ZBED5 ZBTB20 ZBTB35 ZBTB38 ZBTB40 ZC3H11A ZC3H11B ZC3H15 ZC3H18 ZC3H7A ZCCHC8 ZCWPW2 ZDHHC17 ZDHHC18 ZDHHC5 ZFR ZKSCAN2 ZMAT2 ZMIZ1 ZMYM2 ZMYM4 ZMYM5 ZNF143 ZNF148 ZNF200 ZNF207 ZNF230 ZNF320 ZNF334 ZNF341 ZNF35 ZNF365 ZNF429 ZNF431 ZNF461 ZNF474 ZNF475 ZNF493 ZNF532 ZNF546 ZNF577 ZNF594 ZNF599 ZNF624 ZNF644 ZNF660 ZNF664 ZNF684 ZNF691 ZNF697 ZNF726 ZNF761 ZNF774 ZNF784 ZNF793 ZNF839 ZP2 ZWILCH ZWINT ZXDC ZYG11B ZZEF1 ZZZ3

Column: 41418_2021_786_MOESM2_ESM.xlsx-M1_P5_Snail_170-Gene
Caption: the DNA was amplified, labeled, and then sequenced (GEO accession number: GSE130194). Using a HiSeq**2**  Supplementary File 2
Genes (95): ABCC2 ABHD12B ACAP1 ADAMTS8 ADCY2 ADGRL2 ALOXE3 AMPD3 ANKDD1B ANKRD44 ANKRD49 ANKRD55 AP3B1 ARHGAP40 BTBD16 C1orf216 C8A CD40 CFAP300 CLASP1 CLPTM1L CNIH3 COL16A1 COPA CTNNA1 DLG4 DYSF EHD1 EPS8 ERBIN F10 F3 FAM111A FNDC3A FUT3 GBP1 GTSF1 HAPLN2 HOMER1 IRAG1 IRAK4 KRTAP20-4 LIFR LZTFL1 MICAL2 MORN3 MTHFD2L MTRFR MUC13 MUC6 NCAM1 NEDD4L NIPBL NNT NR2C2 NUP98 OR10Z1 OR3A3 PDE12 PDE5A PLEKHA7 PLK4 PNP PSAP PTCD3 PWP2 RAB28 RBBP8 RGS13 RNPC3 SBF2 SCAF1 SEPTIN11 SGIP1 SLC12A6 SLC22A13 SLC25A16 SLC6A17 SPZ1 SRSF10 ST8SIA3 TGM4 TMEM200C TRAF3IP3 TRPC4AP TTC7B UBR4 USP47 UVRAG VEZT WDR41 WRAP53 ZCCHC8 ZNF207 ZNF660

Column: 41418_2021_786_MOESM2_ESM.xlsx-M1_P5_Snail_170-Unnamed_1
Caption: the DNA was amplified, labeled, and then sequenced (GEO accession number: GSE130194). Using a HiSeq**2**  Supplementary File 2
Genes (137): ABCB10 ABI3BP ACACA ADAMTS13 ADAMTS6 ADGRD1 AGBL2 AKAP13 ALG9 AMBRA1 ANK3 ANKRD7 ARHGAP28 ARHGAP42 ATM BRF1 C5 C7 CACHD1 CCDC171 CCDC88A CD163 CD36 CFH CLIP2 CLVS1 CNGB1 CNTN5 COL11A1 COL4A2 CTNNA1 CTNND2 CTTNBP2 CUX1 DAO DAPK1 DDR2 DENND2B DENND3 DENND5A DLG2 DMXL1 DNAH14 DNHD1 EBF1 EEF1A1 EXOC4 FOXK2 FUBP3 GALNT10 GAS2L3 GCNT2 GFM1 GNL2 GOLGA1 GOLGA2 GPHRA GPR75-ASB3 HERC1 HMCN2 HYDIN IL1R1 INTS3 IPO8 ITSN1 KMT2C KREMEN1 L3MBTL1 LCE1E LEMD3 LEPR LGR4 LMF1 LPP LRRC28 LRRK1 MAST2 METTL16 MKLN1 MME MTA3 MTUS1 NOTCH4 NOX4 OR2AT4 PAM PARP15 PBX1 PCNX2 PHGDH PLA2G6 POT1 POU2F1 PRLR PSME4 PTK2 PTPRJ PTPRO PWP2 RAB6A RABGAP1L RALYL RBBP6 RBM47 RGS3 RWDD3 SECISBP2 SKP1 SLC25A16 SLC36A4 SMG7 SMIM12 SMYD3 SNAP23 SPEF2 SPINK5 SPTBN1 ST6GAL1 SYS1 TARBP1 TBC1D8 TERT TET1 TNKS TRAP1 TRIO TRMT44 TTC17 TUBGCP5 UVRAG VANGL1 VCP WDR86 XPO6 XRRA1 ZC3H18 ZZZ3
